Gene lists read by software from the paper's tables and supplementary files (Rummagene). Names were converted to human gene symbols, whatever the organism studied; row order is not kept.

Genes (169): ALKBH2 ALKBH3 APEX1 APLF APTX ATM ATR ATRIP BLM BRCA1 BRCA2 BRIP1 CAVIN3 CCNH CDK7 CHAF1A CHEK1 CHEK2 CLK2 DCLRE1A DCLRE1B DCLRE1C DDB1 DDB2 DMC1 DUT EME1 EME2 ENDOV ERCC1 ERCC2 ERCC3 ERCC4 ERCC5 ERCC6 ERCC8 EXO1 FAAP20 FAN1 FANCA FANCC FANCD2 FANCE FANCF FANCG FANCI FANCL FANCM FEN1 GEN1 GTF2H1 GTF2H3 GTF2H4 GTF2H5 H2AX HELQ HLTF HUS1 LIG1 LIG3 LIG4 MAD2L2 MBD4 MDC1 MGMT MLH1 MLH3 MMS19 MNAT1 MPG MRE11 MSH2 MSH3 MSH5 MSH6 MUS81 MUTYH NBN NEIL1 NEIL2 NEIL3 NHEJ1 NTHL1 NUDT1 OGG1 PALB2 PARP1 PARP2 PARP3 PCNA PER1 PMS1 PMS2 PNKP POLB POLD1 POLD2 POLD3 POLD4 POLE POLG POLH POLI POLK POLL POLM POLN POLQ PRKDC PRPF19 RAD1 RAD17 RAD18 RAD23A RAD23B RAD50 RAD51 RAD51B RAD51C RAD51D RAD52 RAD54B RAD54L RAD9A RBBP8 RDM1 RECQL RECQL4 RECQL5 REV1 REV3L RIF1 RNF168 RNF4 RNF8 RPA1 RPA2 RPA3 RRM2B SETMAR SHPRH SLX1A SLX1B SLX4 SMUG1 SSBP1 TDP1 TDP2 TOP2A TOP2B TOP3A TOP3B TOPBP1 TP53 TP53BP1 UBE2B UBE2N UBE2V2 UNG WRN XAB2 XPA XPC XRCC1 XRCC2 XRCC3 XRCC4 XRCC5 XRCC6
Column: 13148_2018_447_MOESM14_ESM.xls-tab-Gene
Caption: four CpG (probe) sets for most candidate genes (170 out of 177). The majority (**14**)  This dataset summarizes the beta values according to a defined cutoff of 0.1. (XLS 62 kb)

Genes (175): ALKBH2 ALKBH3 APEX1 APLF APTX ATM ATR ATRIP BLM BRCA1 BRCA2 BRIP1 CAVIN3 CCNH CDK7 CHAF1A CHEK1 CHEK2 CLK2 DCLRE1A DCLRE1B DCLRE1C DDB1 DDB2 DMC1 DNTT DUT EME1 EME2 ENDOV ERCC1 ERCC2 ERCC3 ERCC4 ERCC5 ERCC6 ERCC8 EXO1 FAAP20 FAN1 FANCA FANCC FANCD2 FANCE FANCF FANCG FANCI FANCL FANCM FEN1 GEN1 GTF2H1 GTF2H3 GTF2H4 GTF2H5 H2AX HELQ HLTF HUS1 LIG1 LIG3 LIG4 MAD2L2 MBD4 MDC1 MGMT MLH1 MLH3 MMS19 MNAT1 MPG MRE11 MSH2 MSH3 MSH4 MSH5 MSH6 MUS81 MUTYH NBN NEIL1 NEIL2 NEIL3 NHEJ1 NTHL1 NUDT1 OGG1 PALB2 PARG PARP1 PARP2 PARP3 PCNA PER1 PMS1 PMS2 PNKP POLB POLD1 POLD2 POLD3 POLD4 POLE POLG POLH POLI POLK POLL POLM POLN POLQ PRKDC PRPF19 RAD1 RAD17 RAD18 RAD23A RAD23B RAD50 RAD51 RAD51B RAD51C RAD51D RAD52 RAD54B RAD54L RAD9A RBBP8 RECQL RECQL4 RECQL5 REV1 REV3L RIF1 RNF168 RNF4 RNF8 RPA1 RPA2 RPA3 RRM2B SEM1 SETMAR SHPRH SLX1A SLX1B SLX4 SMUG1 SPO11 SSBP1 TDG TDP1 TDP2 TOP2A TOP2B TOP3A TOP3B TOPBP1 TP53 TP53BP1 TREX1 UBE2B UBE2N UBE2V2 UNG WRN XAB2 XPA XPC XRCC1 XRCC2 XRCC3 XRCC4 XRCC5 XRCC6
Column: 13148_2018_447_MOESM12_ESM.xls-DDR-Genes-EGID
Caption: for genome-wide analysis of which none was located on the sex chromosomes (Additional file **12**)  This dataset illustrates a summary of the TCGA samples used in this study. (XLS 27 kb)

Genes (175): ALKBH2 ALKBH3 APEX1 APLF APTX ATM ATR ATRIP BLM BRCA1 BRCA2 BRIP1 CAVIN3 CCNH CDK7 CHAF1A CHEK1 CHEK2 CLK2 DCLRE1A DCLRE1B DCLRE1C DDB1 DDB2 DMC1 DNTT DUT EME1 EME2 ENDOV ERCC1 ERCC2 ERCC3 ERCC4 ERCC5 ERCC6 ERCC8 EXO1 FAAP20 FAN1 FANCA FANCC FANCD2 FANCE FANCF FANCG FANCI FANCL FANCM FEN1 GEN1 GTF2H1 GTF2H3 GTF2H4 GTF2H5 H2AX HELQ HLTF HUS1 LIG1 LIG3 LIG4 MAD2L2 MBD4 MDC1 MGMT MLH1 MLH3 MMS19 MNAT1 MPG MRE11 MSH2 MSH3 MSH4 MSH5 MSH6 MUS81 MUTYH NBN NEIL1 NEIL2 NEIL3 NHEJ1 NTHL1 NUDT1 OGG1 PALB2 PARG PARP1 PARP2 PARP3 PCNA PER1 PMS1 PMS2 PNKP POLB POLD1 POLD2 POLD3 POLD4 POLE POLG POLH POLI POLK POLL POLM POLN POLQ PRKDC PRPF19 RAD1 RAD17 RAD18 RAD23A RAD23B RAD50 RAD51 RAD51B RAD51C RAD51D RAD52 RAD54B RAD54L RAD9A RBBP8 RDM1 RECQL RECQL4 RECQL5 REV1 REV3L RIF1 RNF168 RNF4 RNF8 RPA1 RPA2 RPA3 RRM2B SETMAR SHPRH SLX1A SLX1B SLX4 SMUG1 SPO11 SSBP1 TDG TDP1 TDP2 TOP2A TOP2B TOP3A TOP3B TOPBP1 TP53 TP53BP1 TREX1 UBE2B UBE2N UBE2V2 UNG WRN XAB2 XPA XPC XRCC1 XRCC2 XRCC3 XRCC4 XRCC5 XRCC6
Column: 13148_2018_447_MOESM12_ESM.xls-DDR-Genes-Name
Caption: for genome-wide analysis of which none was located on the sex chromosomes (Additional file **12**)  This dataset illustrates a summary of the TCGA samples used in this study. (XLS 27 kb)

Paper: PMC5802064
